Paper: PMC3866619
Gene lists read by software from the paper's tables and supplementary files (Rummagene). Names were converted to human gene symbols, whatever the organism studied; row order is not kept.

Column: 1742-2094-10-149-S2.xlsx-Table_S1-Unnamed_0; 1742-2094-10-149-S2.xlsx-Gene_Info-Gene_Symbol
Caption: assay information and measured efficiencies obtained in duplex reactions are provided in (Additional file **2**)  Additional file 2: Table S1Effect of minocycline (Mino) treatment on neuroinflammatory gene and astrogliosis-related gene expression. Mino was delivered as twice-daily intraperitoneal (ip) injections, with two initial dosages of 45 mg/kg prior to ischemia and dosages of 22.5 mg/kg just prior to ischemia and every 12 h for the next 2 d during the reperfusion period as described in Materials and Methods. One eye of each rat was subjected to retinal ischemia (IR) for 45 min or needle puncture only (Sham) and after 48 h of reperfusion total RNA was isolated from retinas and relative mRNA levels of 25 genes shown was assayed by duplex qRT-PCR with β-actin mRNA serving as an internal control. Gene symbols, Applied Biosystems (ABI) assay numbers and calculated efficiency of primers obtained in duplex assays with β-actin primer/probes (or for β-actin primer alone) are shown. Mean mRNA levels are all relative to that of the no-treatment (NT) Sham group. Results for IR experiments are the means and standard error of means obtained from eight animals per group. Percent inhibitions by Mino are calculated from effects of IR observed in Mino-treated and non-treated rats ((1 – (Mino-IR – Mino-Sham)/(NT-IR – NT-Sham)) × 100%). For comparison, × the mean induction of expression mRNAs in retinas (n = 3) at 4 h following intravitreal injection of 1 μg/eye of lipopolysaccharide (LPS) is shown. P values for statistical comparisons of means were calculated using Students t-test  Click here for file
Genes (23): CXCL10 HMOX1 LGALS3 CD14 CXCL1 LCN2 IL6 TIMP1 CCL3 CCL5 CCL2 CHI3L1 GFAP VIM CXCL2 TNF NOS2 TNFRSF12A GLUL EDN2 ICAM1 IL1B SPHK1
